Paper: PMC9888681
Gene lists read by software from the paper's tables and supplementary files (Rummagene). Names were converted to human gene symbols, whatever the organism studied; row order is not kept.

Column: ppat.1011103.s006.xlsx-DEGs_up_ShRNF5_vs_Control-Unnamed_7
Caption: the hedgehog, MAPK and Ras pathways, were downregulated in shRNF5-transduced tumors (Fig 6C and **S1 Table**)  Differentially expressed cellular genes in scramble vs. shRNF5-transduced BCBL1-derived xenograft tumors.(XLSX)  Click here for additional data file
Genes (223): GLOD5, PIK3CG, TCN2, MAPK15, PGAM2, SLC15A4, IGFBP7, GPR18, PLTP, HSPB3, PSAP, PKP3, CTSL, IL10RA, RNF130, RFTN2, SEPTIN6, RASA4, AP4M1, SCARA3, USF2, DEFB1, ACP2, LILRB4, MARCKS, DCBLD1, METRNL, ARHGEF18, C19orf33, GABRE, CPXM1, CLEC4M, DENND2B, NEIL2, SNX30, PFKL, PSEN1, COLGALT1, TRA2B, DZIP3, C1S, TBXAS1, SERPING1, CADM3, GOLGA6L1, CD7, PLD4, SCRN1, NUPR1, ARHGEF25, SIRT7, COL18A1, FBLN1, GPR132, HCK, MBP, CC2D1A, CD276, EPHB1, MGA, ARHGEF39, BORCS6, ODAD3, CEMIP2, CKB, GTF2IRD2, LILRB3, SLC4A3, SLC16A5, NBPF6, RIBC1, AKAP11, LYNX1, KRABD5, KRT19, LAMB1, GCH1, ZDHHC14, LOC391322, PDE7B, PPP2R2B, LAMC2, HLX, FAM20A, PCLO, SEMA7A, ETV2, SYNGR1, ALDH1A3, SRSF11, CSRNP1, SGIP1, BSDC1, LY6E, ITGB1, DEF6, MAP2K3, GRAMD2B, ZNF853, SPRR4, FES, DMKN, QPCT, PLGLB1, ITSN1, GDF15, PICALM, BTK, DCN, LUZP1, FMNL2, MUC13, CSGALNACT1, P3H1, KLHL34, KIF1A, SYT14, TPPP3, PMEPA1, TRIB2, NRCAM, CYP4F8, FA2H, TNFAIP2, NNMT, CASP8, PHYHD1, RASGRP3, GPR137B, CAB39L, CYB5A, EFNB2, COL6A1, UBL4A, PAX2, FMO3, GUCY1A1, HCAR2, TMEM132A, CITED2, TMBIM1, PML, HOXB5, RCAN2, ATP2A1, BRD4, LOX, TEKT2, ADPGK, SLC6A8, SNCAIP, IRX1, CILP, HYI, PITPNM1, TTYH2, TAX1BP3, IL6R, TENM2, CACNA1A, ZEB2, HNF4G, RASGEF1B, ADRA2C, ZNF365, PGGHG, S100P, UBE2Z, MYB, SEL1L, LOXL1, PLCE1, TUBB6, ITPRID1, EPCAM, ARFRP1, LARP6, ST7L, OLFML3, TMEM102, PRKAG2, EFEMP1, CITED4, SYNGAP1, TM4SF1, PDGFRA, MAN1C1, PDZRN4, MIA, PLEKHO1, LGALS7, MFN2, IRX2, RIBC2, NPL, SLC8A1, CYP3A7, LAPTM4B, CORO1B, LAMB3, PMS2, HK3, USP5, ABCC2, GABRP, ATOSB, GABARAPL1, EHD2, MGRN1, AEBP1, AREG, LFNG, PTGR1, BASP1, ALDH1L1, RNF19B, EGFLAM, ECE1, CYTH4, FRY, NECTIN2, GALM, ACP5

Column: ppat.1011103.s006.xlsx-DEGs_down_ShRNF5_vs_Control-Unnamed_7
Genes (704): TBC1D32, RBMXL1, PHLDB2, FZD10, LRRC18, ZNF264, COL1A1, PROS1, ABAT, IGSF9, ZIC2, ZNF667, RAPGEF5, PRDM8, DUSP6, PUDP, SLC5A12, BDKRB1, ZNF471, RAPGEF3, FAM177B, OR1A1, MYMK, DPEP3, CTSG, TCF7L2, CPPED1, OR2H1, CFLAR, TFAM, MIA2, UBA2, SEL1L, ERVW-1, PRUNE2, PNMA2, CD3D, ARMCX5, LCE1D, NKX2-5, ZNF594, ZNF433, PARP14, CMBL, ACTR3B, CD69, H3C12, RHBDL1, CBX3, IRX3, NKX2-3, PIAS4, PDGFRB, TERF1, MAEL, MMP25, GIMAP4, TOX, LHX8, ZNF157, SIRPB1, FAM133B, SGSM2, JAM3, ZNF320, RNF180, ZNF208, ETS2, ZNF518B, GAPT, C8orf58, NKD2, GYG2, NR4A1, TCF7, NOTUM, HDGF, AKR1C1, PGAM4, PSMD5, AP4S1, GOLGA6C, SMO, LAMA4, RPL29, OR51B5, CACNA2D4, GPR37, FRS3, POU2AF1, TSHZ3, MT-ND6, ANXA2, GIMAP6, ANO8, FRMD3, SMCR8, KRTAP2-4, RIMKLA, ABHD10, SPRY1, TWSG1, KCNH3, ARHGEF10, LCLAT1, HEG1, VLDLR, TTC32, TRAPPC6B, SLC26A4, TRIM44, FAM76A, TTC28, NKG7, GXYLT2, MAPK1, SLC40A1, CCL19, GAS2, TBC1D8B, GPR65, SGCB, SLC34A3, RPS3A, SLC7A14, SLC6A20, SLIT1, EEF1A1, PLCH1, RPL10, CRHBP, PRKCH, RAPGEF6, AIF1L, CCDC120, MEOX2, ZNF728, KRABD2, ABLIM2, FBXO25, TFE3, CACNA1B, EIF5AL1, CFAP92, TSHZ2, OR10C1, PRSS36, RASGRP1, SLCO4C1, EVL, TARP, LIG4, CRHR1, ELL2, GRIA4, ZNF417, IGFBP2, KANK3, MYLK, H3C11, ZNF808, RYR2, OGFR, BEND4, TAAR5, EN2, KCTD19, TJP1, GOLGA6A, RFLNB, SPOCK2, CAPZA2, COX5A, RIPOR2, PRTFDC1, ALPK1, THPO, BCAT1, CYP2B6, CD8A, SHF, CBFA2T3, CGB2, HNRNPM, SPRY2, OOEP, FYB1, WDR97, C20orf144, EPHA8, DNAJA4, SARDH, OR5L2, RDH11, IKZF2, LGALS3BP, KRT1, RASA3, HHLA2, KRTAP9-1, VN1R5, ACBD7, DTNA, NFATC1, SQLE, CHI3L2, CTRB2, PCDH9, ANTXR2, JAM2, ATG4C, LAT2, ZNF280B, NXNL1, THSD7B, APBB1IP, SLC25A53, LIFR, BLOC1S4, SLC2A6, NBPF3, ZBTB49, ARVCF, MAGEL2, SOSTDC1, POU3F1, BCL10, TOR2A, BOK, GCSH, ZNF141, ZNF525, ZNF254, PPP1R16B, TRAF7, TRAPPC3L, AKR1C3, QKI, XYLT1, AIF1, HIF3A, COL3A1, LBH, KRTAP5-2, SLC25A51, NUCB2, BCL11B, THAP5, PRLHR, ANK3, TBC1D4, CFC1, ARHGAP15, ADGRA3, HBM, ZNF880, OCA2, PABPC4L, FAT3, CD300E, HSF5, RGS18, PHC1, HVCN1, LCK, ADAMTS3, DAPL1, LTA, QNG1, MIER1, KRTAP19-5, PCMTD1, SIDT1, PLCH2, RAB40B, SMCO4, RBMX, ACAA2, HNRNPCL1, DIRAS3, DCAF8L1, DAZ2, C18orf32, VAV3, PRKAG3, HES4, EFCC1, PAG1, ITM2A, ZSCAN18, CD5, ZNF676, SLC36A4, RGS4, IMPACT, KRTAP10-10, TTC24, MNX1, HNRNPA1, C16orf54, PIP5K1A, RUFY2, HPGD, H2BW2, CNIH2, PTGES3, SPATA31D1, ZNF43, KRT81, ZNF569, PRSS57, ST6GAL1, MT1H, ZNF32, ASGR1, RGS9, PRICKLE4, FTHL17, CMPK2, CACNA1G, TGFA, ATXN8, PEX13, ZNF625, SNRPE, LRRC26, PPIAL4A, PTPN20, DEK, DTX1, ST8SIA1, CSMD1, MT1M, ITGB2, MYCN, ZNF83, MAT1A, CCDC170, GNGT2, TVP23A, ZNF253, CD4, JADE2, CLEC11A, SYT8, CD28, SPTBN2, NKAIN1, TCEAL1, DCAF10, KRTAP19-8, GCLM, CD79A, PARP9, ZNF695, MRPS27, CCDC15, KIR2DL4, GLDN, TCAF2, SEL1L3, PLXDC2, ZNF681, SH2D1A, WDFY4, FSTL1, TBC1D3B, SMPD3, ZCCHC2, ZNF595, HBA2, CYP4X1, GNA15, CCNYL1, PUS7L, DNAH7, LINGO4, RASSF2, CLEC5A, MYOM2, RASAL3, HDGFL3, CHRD, LONP2, TNF, YBX1, ANKRD30BL, PBX4, AMOT, PTGDR2, GBP5, TLE1, OR2M2, CYFIP1, CCL24, RNF5, LURAP1, KLF17, POU4F1, EMILIN2, MAML1, IL33, MAP3K8, HP, ALDH1A2, RASAL1, PARP4, PTPRN2, TIPE1, HRH4, NOL6, OR8H1, RPL17, RECQL, MYH14, KIAA1958, SHTN1, PLEK, DSC3, IGLL1, TPTE2, KRTAP1-3, OR13A1, FERMT2, A1BG, OGDHL, POLR2J2, SHISA3, RPL23A, HERC3, LYSMD3, C20orf141, BCL2, SHISA5, HMX1, ADORA2B, SOCS6, CYP1A2, PABPC3, ZNF692, KCNE4, PSMA8, CTXN1, ATP10B, ZNF680, SPATA6, ATRX, RAB33B, LRRD1, ZC4H2, SSX7, ODF2L, TMEM170B, ATP1A4, RPL7, GJA3, SLC27A2, LDHAL6A, HCST, ZNF730, NRIP1, ZG16B, ULBP1, CUX2, MAP4K4, OTOF, SET, SLC4A11, KYNU, BNIP3, SERPINA6, TP53AIP1, GGT5, LARGE2, TBKBP1, ZNF671, GNB4, SLC22A31, ANKRD33, C3orf80, ZC3H8, VCY, PPP1R3A, NME9, SMIM3, GIMAP1, ZNF735, RFPL4B, SCIN, CCM2, KISS1R, MVB12B, SEPTIN8, FBXO47, SPSB4, SLC43A2, MFHAS1, ZNF367, LCE1A, FGF2, LRIG1, KBTBD11, ZNF257, HENMT1, FADS1, KRTAP19-2, KRTAP19-7, ZBTB16, MLPH, SPAG16, SMTNL1, ZNF256, H3C1, PSAT1, GNAQ, H1-0, AJUBA, PA2G4, FBXL7, CENPV, SLC30A6, OR4Q3, KIR2DS4, KPLCE, ZNF878, CXCL5, YBX2, PVRIG, UTF1, POU3F2, HMGB3, CYP7B1, STXBP5L, CSNK1A1L, C5orf58, CTTNBP2, RPL5, NPIPB15, OR10G9, GJC1, TAL1, ATP5MGL, LMX1B, ZNF479, MFAP4, WNT4, VWA2, PGLYRP3, GID4, CARNS1, CPSF4L, CD3G, IQSEC2, CARD14, CLDN19, ZNF727, SLC12A7, ADPRH, ICMT, BEND5, POFUT1, ZNF492, FUT8, XRCC5, KIRREL2, NEURL1, ZNF732, SLC4A4, NNT, MOV10L1, SNX13, SLC25A29, SCAMP5, GAB2, ADAMTSL5, BTN2A1, CIBAR1, VSTM1, CEACAM19, NR5A1, NPAP1, TOGARAM2, PAX6, IL13RA2, DUX4, HK1, CFAP47, DNAAF3, ERAP1, PRKCB, NSG1, PXDN, DNAAF9, SSX4B, MAGEA8, ZNF736, OLFML2A, PHOSPHO2-KLHL23, ZNF816, LIMS2, CAMKK1, TPK1, HLA-B, RDM1, GARIN5B, LCE1C, ZNF711, PROCA1, HHIP, AGT, GSTP1, GNA12, LRP3, SMIM24, CLEC10A, CYP21A2, ALG1, TIAM1, SLC38A6, H3C4, KRTAP10-4, LPAR5, HNF4G, MAP4, SLC9A4, NCOR1, IL32, LCE1E, SCN9A, SNCB, DHCR24, HLA-DQA2, VSTM2A, ACBD5, FHL2, THEMIS, BRD3OS, SLC2A13, ACP7, TRIM66, HERC5, ZNF737, MME, ZFPM2, SMURF1, CLK3, DPY19L4, CCDC197, DEFB132, ZNF763, ZNF813, GRB10, RPL21, ID4, TRIM23, GRID2IP, ZNF302, LONRF1, PEBP4, SCML2, FUT4, CA8, LGALS8, SATB1, TMSB15A, ATXN2L, FGF9, CEACAM20, CIP2A, SLC35G2, RAB44, ZNF614, HBS1L, CALY, ALB, BAG4, FGD4, RBM10, SNED1, ST13, ATP1A3, CPSF2, CEBPE, BEX3, CAV2, PTP4A3, GPR162, RHEX, BPNT1, ZNG1E, GNAZ, GLI1, KCNK1, IER5L, GPR84, SMCHD1, EIF1AY, FSD1, APOL4, ADGRL2, TGFBR2, MT1G, ASB18, SPNS3
